Gene lists read by software from the paper's tables and supplementary files (Rummagene). Names were converted to human gene symbols, whatever the organism studied; row order is not kept.

Genes (5): GAPDH, GLDC, CDH2, PIK3C3, CDH1
Column: mmc1.docx-1-Gene

Paper: PMC12709974
